Gene lists read by software from the paper's tables and supplementary files (Rummagene). Names were converted to human gene symbols, whatever the organism studied; row order is not kept.

Genes (5): KRT3, KRT7, KRT4, KRT1, KRT5
Column: main.nxml-Table_2-Items

Paper: PMC12216724
